Paper: PMC11439032
Source: Rummagene, which extracts columns of genes from supplementary tables. Genes are given as human symbols even where the study used another organism, and not in the table's order.

Column: 41598_2024_Article_73033.nxml-Table_1-Unnamed_1
Genes (34): RPS6, WNT4, PLIN2, ALK, FAM194C, ATP5F1A, SLC16A2, RCHY1, CREM, ELP1, HMOX1, RTKN2, NIPSNAP3A, PPIL6, ENPP2, APOH, RAB7B, ZFAND5, CHRNA1, POLR1B, MRPS30, WDR36, FAR1, EFHD1, OBSCN, PCDHGA2, MIER3, TPGS2, NMRAL1, AQP1, LAMP2, TBC1D5, ST8SIA3, HOMER1
